Paper: PMC10105446
Gene lists read by software from the paper's tables and supplementary files (Rummagene). Names were converted to human gene symbols, whatever the organism studied; row order is not kept.

Column: 13046_2023_Article_2657.nxml--Host_gene
Caption: Circular RNAs, which are derived from their corresponding host genes [**1**]  CircRNAs that are functionally consistent with their host genesEGFRENO1Amotl1COL6A3MMP2Dnmt1XIAPFLI1CUX1β-cateninFNTAGFRA1E2F3CCND1MMP9SERPINB5GDAKITPLATETV1EPHB4CRIM1METTL3SIRT1UBAP2col6a3SKA3DTLEML4-ALK1METSTILCDC45NOTCH1ZEB1APPAML1-ETOBCR-ABL1SLC34A2-ROS1MLL-AF9Foxo3ITCHFBXW7ITGA7ZKSCAN1CDR1HOMER1HIPK3SHPRHAKT3EPB41L5PPFIA2KCNN2KEAP1DKK1ASS1PTENRHGGLARP4
Genes (46): AKT3 APP ASS1 CCND1 CDC45 COL6A3 CRIM1 CUX1 DKK1 DTL E2F3 EGFR ENO1 EPB41L5 EPHB4 ETV1 FBXW7 FLI1 FNTA GDA GFRA1 HIPK3 HOMER1 ITCH ITGA7 KCNN2 KEAP1 KIT LARP4 MET METTL3 MMP2 MMP9 NOTCH1 PLAT PPFIA2 PTEN SERPINB5 SHPRH SIRT1 SKA3 STIL UBAP2 XIAP ZEB1 ZKSCAN1
